Source: Rummagene, which extracts columns of genes from supplementary tables. Genes are given as human symbols even where the study used another organism, and not in the table's order.

Genes (5): CD34, ICAM1, PTPRC, THY1, NT5E
Column: 12974_2018_1268_MOESM1_ESM.docx-0-Antibody
Caption: characterized by the presence of the following cell surface molecules: CD90, CD54, CD73, and RT**1**  Table S1. Primary antibodies used for Flow Cytometry. (DOCX 13 kb)

Genes (8): BDNF, IL13, IL4, IL10, GAPDH, IL6, VEGFA, HPRT1
Column: 12974_2018_1268_MOESM3_ESM.docx-0-Gene
Caption: hydrolysis probes up to a final volume of 20 μL. The assays (Additional file **3**)  Table S3. Assays used for qPCR. (DOCX 13 kb)

Paper: PMC6092804
